Source: Rummagene, which extracts columns of genes from supplementary tables. Genes are given as human symbols even where the study used another organism, and not in the table's order.

Genes (63): SLPI, TCN1, ATP13A5, PNCK, LRAT, KRT1, GBP6, MSLN, MAGEA11, ABTB3, REPS2, SPINK5, KISS1, NHERF1, OXTR, UGT2B17, SERPINB13, PRODH, SLC2A8, TMPRSS11E, IRX3, DSG3, SERPINB7, FAT2, BARX2, SPRR2A, CYP4F3, CBS, SBSN, FAM3C, ABCA12, IRX1, CLCA2, ALDH3A1, SCN5A, KRT5, IL20RB, INA, PNMT, TGM5, PPP2R2C, DSC3, KLK13, PCDHB8, CRH, SOWAHA, DEFB1, UPK3A, ZNF556, SLC6A14, PPP4R4, KRT16, SCEL, COL17A1, KLK11, KLK10, KRT6B, RND2, GABRR1, WDR91, FRMD8, OGDHL, OLFM4
Column: media-1.xlsx-Table_S1_SETDB1_High_vs_Low_Di-gene_symbol

Paper: PMC13733746
